Source: Rummagene, which extracts columns of genes from supplementary tables. Genes are given as human symbols even where the study used another organism, and not in the table's order.

Genes (18): IGF2BP3 METTL3 VIRMA YTHDF1 FTO RBM15 YTHDF3 ALKBH5 WTAP ZC3H13 HNRNPA2B1 YTHDF2 IGF2BP1 HNRNPC YTHDC2 IGF2BP2 METTL14 YTHDC1
Column: 12967_2024_Article_5771.nxml-Table_1-Gene_name

Paper: PMC11514918
